Paper: PMC10873149
Gene lists read by software from the paper's tables and supplementary files (Rummagene). Names were converted to human gene symbols, whatever the organism studied; row order is not kept.

Column: dddt-18-425.nxml-Table_2-Top_10_in_Network_PPI_Ranked_by_Betweenness_Centrality
Genes (10): CTNNB1, EGFR, ESR1, IL6, INS, JUN, MTOR, PTGS2, SRC, TNF

Column: dddt-18-425.nxml-Table_2-Unnamed_4
Genes (10): CTNNB1, EGF, EGFR, FOS, HIF1A, IL6, INS, NR3C1, PTGS2, SRC

Column: dddt-18-425.nxml-Table_2-Unnamed_7
Genes (10): CTNNB1, EGF, EGFR, HIF1A, IL6, INS, JUN, NR3C1, PTGS2, SRC
